Gene lists read by software from the paper's tables and supplementary files (Rummagene). Names were converted to human gene symbols, whatever the organism studied; row order is not kept.

Genes (2212): AAAS, AAGAB, AAMP, AARD, ABCB10, ABCC8, ABCG4, ABCG8, ABHD12, ABHD14B, ABHD17A, ABHD17B, ABHD8, ABITRAM, ABL1, ABLIM2, ABTB2, ACACB, ACAD11, ACADS, ACADVL, ACAP1, ACE, ACKR3, ACOT11, ACRV1, ACSBG2, ACTG2, ACTL7A, ACTN3, ACTR1A, ACTRT1, ACTRT2, ACVR2B, ADAD1, ADAD2, ADAM11, ADAM21, ADAM29, ADAMTS1, ADAMTS15, ADAMTS20, ADAMTS7, ADAMTS9, ADAMTSL2, ADAMTSL4, ADAT2, ADCY10, ADCY4, ADGRB2, ADGRB3, ADGRD1, ADGRE5, ADGRF3, ADGRF5, ADH7, ADIPOR1, ADORA1, ADPRH, ADSS2, ADTRP, AFAP1L2, AFF1, AFF4, AGAP2, AGAP3, AGFG1, AGPAT1, AGPAT4, AGT, AGTR2, AHDC1, AHRR, AIF1, AKAP1, AKAP13, AKAP3, AKAP4, AKIP1, AKNA, AKT1S1, ALAD, ALDH1A3, ALDH1B1, ALDH3B1, ALDH7A1, ALDH9A1, ALDOA, ALDOB, ALG13, ALG8, ALKBH8, ALLC, AMER2, AMH, AMN1, AMOTL1, ANAPC13, ANAPC2, ANAPC4, ANAPC5, ANGPTL7, ANKAR, ANKEF1, ANKFY1, ANKLE1, ANKRD12, ANKRD27, ANKRD45, ANKRD53, ANKRD61, ANKRD63, ANKRD7, ANXA2, ANXA5, ANXA7, AP1M2, AP2M1, AP2S1, AP3D1, AP4M1, AP5B1, APBB1, APCDD1, APEX2, APH1B, APOBEC4, APRT, AQP3, AQP7, AQP9, ARC, ARF3, ARF5, ARFGAP3, ARGLU1, ARHGAP26, ARHGAP39, ARHGEF1, ARHGEF10, ARHGEF11, ARHGEF12, ARHGEF15, ARHGEF17, ARHGEF2, ARHGEF39, ARHGEF40, ARK2C, ARL11, ARL13A, ARL14EP, ARL15, ARL2, ARL2BP, ARL5B, ARMC12, ARMC3, ARMC6, ARMCX6, ARPC4, ARPC5L, ARPP19, ARRB1, ARRDC1, ART4, ASB13, ASB17, ASB2, ASB4, ASB6, ASH2L, ASL, ASPNAT, ASZ1, ATAD1, ATAD2B, ATAD5, ATF2, ATG10, ATG2A, ATG4D, ATMIN, ATOH8, ATP13A1, ATP13A2, ATP1A4, ATP2B1, ATP2C1, ATP8A2, ATP9B, ATXN10, ATXN3, AVP, AWAT2, AXDND1, AXL, AZI2, B4GALNT1, B4GALNT2, B4GALNT4, BACE1, BAD, BAG4, BAIAP2, BARHL1, BAX, BAZ1A, BAZ2A, BBS4, BBS5, BCAP29, BCAS2, BCAT2, BCL2, BCL2L1, BCL2L11, BCL2L12, BCL2L13, BCL2L14, BCL3, BCL6, BCO1, BCR, BDH1, BEAN1, BEND4, BEST1, BFSP1, BMP2, BMP2K, BNIP3, BOD1, BOLL, BOP1, BORA, BPNT2, BRD7, BRDT, BRF1, BRI3, BSCL2, BTBD16, BTF3L4, BTG1, C1QBP, C1QL1, C1QTNF7, C8G, CAAP1, CAB39L, CABLES1, CABYR, CACNA1A, CACNA1I, CACNA2D1, CACUL1, CAD, CADPS, CALCOCO1, CALM2, CALML3, CALN1, CAMK1G, CAND2, CANT1, CAPN11, CAPN15, CAPN6, CAPSL, CAPZA3, CAPZB, CARF, CARS1, CASKIN2, CASR, CAST, CATSPER1, CATSPER3, CATSPER4, CATSPERD, CBLB, CBLN2, CBR4, CBX7, CC2D1A, CCDC116, CCDC120, CCDC137, CCDC146, CCDC148, CCDC15, CCDC150, CCDC154, CCDC157, CCDC159, CCDC169, CCDC170, CCDC175, CCDC178, CCDC183, CCDC185, CCDC25, CCDC27, CCDC28A, CCDC28B, CCDC30, CCDC38, CCDC42, CCDC54, CCDC6, CCDC60, CCDC63, CCDC66, CCDC70, CCDC73, CCDC81, CCDC85C, CCDC9, CCDC92, CCER1, CCIN, CCND3, CCNK, CCNL2, CCRL2, CD276, CD302, CD38, CD81, CDA, CDC123, CDC14A, CDC14B, CDC25C, CDC27, CDC42, CDC42EP1, CDC42EP4, CDC42SE2, CDC73, CDCA5, CDH1, CDK14, CDK5, CDK5R1, CDKN2D, CDS1, CEACAM18, CEBPB, CELF3, CELF4, CELF6, CENPB, CENPN, CEP112, CEP162, CEP170, CEP19, CEP20, CEP41, CEP43, CEP57, CEP78, CEP95, CERK, CETN3, CFAP100, CFAP206, CFAP221, CFAP36, CFAP45, CFAP53, CFAP58, CFAP77, CFHR1, CFTR, CGN, CGNL1, CHCHD7, CHD2, CHD5, CHEK2, CHIT1, CHMP1A, CHMP2B, CHMP4B, CHMP7, CHN1, CHP2, CHPF, CHRNA5, CHTF18, CHTOP, CIAO1, CIB4, CIC, CILK1, CILP, CIMAP1A, CIMAP1C, CIMIP2A, CIMIP4, CITED2, CLASRP, CLCN1, CLDN11, CLDN15, CLDND1, CLEC3B, CLIC3, CLINT1, CLIP4, CLMN, CLTB, CLU, CLVS2, CMIP, CMPK2, CMTM1, CNBD2, CNBP, CNIH1, CNNM3, CNOT4, CNPY3, CNTD1, CNTLN, COBL, COBLL1, COIL, COL13A1, COL20A1, COL5A3, COL6A1, COMP, COPS3, COPS5, COPS6, COPZ1, COQ10A, COQ4, COX7A1, COXFA4L2, CP, CPA5, CPLX1, CPNE5, CPSF4L, CPXCR1, CREB3L4, CREM, CRLS1, CROCC, CRTAC1, CRTAM, CRTC1, CRYM, CS, CSDC2, CSE1L, CSNK1G1, CSNK2A2, CSNK2A2IP, CSPP1, CSRNP3, CST8, CTAG2, CTDNEP1, CTDP1, CTDSPL, CTDSPL2, CTIF, CTSF, CTSO, CTTN, CTTNBP2NL, CUL3, CUL9, CXADR, CXCL12, CXXC5, CYB5D2, CYB5R4, CYLC1, CYLC2, CYP2U1, CYTL1, CYYR1, DAAM1, DAAM2, DAB2IP, DACH1, DACT2, DAGLB, DAP, DAZAP1, DBF4, DBP, DBT, DCAF17, DCPH1, DCST1, DCST2, DCTD, DCTPP1, DCUN1D4, DDI1, DDR1, DDRGK1, DDX17, DDX18, DDX20, DDX27, DDX3X, DDX41, DDX6, DENND1B, DENND2B, DENND3, DENND5B, DENR, DERL3, DFFA, DGAT2, DGKH, DGKK, DHCR24, DHFR, DHH, DHX40, DIDO1, DIO2, DIP2A, DIRAS2, DKC1, DLG2, DLGAP4, DLX6, DMAC2L, DMBX1, DMC1, DMRTB1, DMRTC1B, DMWD, DNAAF11, DNAAF19, DNAAF3, DNAH3, DNAJA4, DNAJB12, DNAJB7, DNAJC18, DNAJC21, DNAJC27, DNAJC5, DNAJC5B, DNAL1, DNM1, DNMT3A, DOCK1, DOCK6, DOK3, DOK7, DPEP1, DPF2, DPYSL3, DPYSL5, DR1, DRC5, DSN1, DSTYK, DUS2, DUS3L, DUSP1, DUSP12, DVL3, DXO, DYNC1LI2, DYNC2H1, DYNLL1, DYRK4, DZANK1, DZIP1L, E2F1, E2F4, E2F5, EAF2, EARS2, EBNA1BP2, EBPL, EDA, EDEM2, EDF1, EEF1E1, EEFSEC, EEIG1, EFCAB12, EFCAB9, EFHB, EFHC2, EFNB1, EFR3A, EFTUD2, EGF, EGR1, EGR3, EHBP1, EIF2A, EIF3D, EIF3H, EIF4EBP1, EIF4EBP2, EIF5A, EIF5B, ELAC1, ELF4, ELL, ELL2, ELMOD2, ELN, ELOVL2, EMC1, EMC10, ENDOV, ENKUR, ENOX1, ENOX2, ENPP4, ENTREP1, EP300, EPAS1, EPB41, EPB41L3, EPC2, EPCAM, EPG5, EPHX4, EPPIN, EPS15L1, EQTN, ERCC3, ERICH3, ERICH6, ERICH6B, ERLN, ERMARD, ERP29, ESPL1, ESR1, ESRP2, ESRRB, ESYT1, ESYT3, ETFA, ETFDH, EVA1B, EVC2, EXOC6B, EXOG, EXOSC3, EXTL2, EYA3, EZR, F11, F11R, FAAP100, FAAP20, FABP12, FABP9, FAIM, FAM110A, FAM114A1, FAM131B, FAM131C, FAM133B, FAM135A, FAM135B, FAM151B, FAM161A, FAM167A, FAM170A, FAM170B, FAM180A, FAM184B, FAM187B, FAM216A, FAM217A, FAM219A, FAM219B, FAM221A, FAM222A, FAM227B, FAM228B, FAM229A, FAM24A, FAM3B, FAM50B, FAM53A, FAN1, FASN, FASTKD1, FASTKD2, FASTKD3, FBRSL1, FBXL13, FBXL19, FBXL22, FBXL4, FBXL5, FBXL6, FBXO11, FBXO24, FBXO36, FBXO9, FBXW11, FBXW5, FCF1, FCHSD1, FCRLA, FCSK, FDX1, FER1L5, FGD2, FGD6, FGFR1OP2, FGL2, FHAD1, FHDC1, FHL3, FHL5, FIBCD1, FIS1, FIZ1, FKBP10, FKBP1A, FKBP4, FKBP9, FKBPL, FLAD1, FLI1, FLII, FLYWCH1, FNBP4, FNDC5, FNDC8, FNIP1, FNTB, FOXE3, FOXN3, FOXP4, FOXRED2, FRAT1, FRMD8, FRS3, FSCB, FSIP1, FSTL3, FTMT, FTO, FTSJ1, FURIN, FUZ, FYCO1, FYRD1, G2E3, GAA, GAB1, GABARAP, GABARAPL1, GABBR1, GABBR2, GABRA4, GABRA5, GAD2, GALNS, GALNT10, GALNT18, GALNTL5, GAPDHS, GAR1, GARIN1B, GARIN3, GARIN4, GARIN5B, GART, GATA1, GATA4, GATM, GCC1, GCDH, GDAP1, GDAP2, GDPD5, GEMIN6, GFPT1, GFRA2, GGA1, GGA2, GGH, GGPS1, GID4, GIGYF1, GINS2, GJA1, GJB2, GK2, GLIPR1L1, GLIS2, GM2A, GMDS, GML, GMPS, GNA11, GNA12, GNAI3, GNAL, GNPDA1, GNPDA2, GNPNAT1, GOLGA2, GOLGA3, GOLGB1, GOT1L1, GPAA1, GPATCH2, GPATCH3, GPD2, GPER1, GPKOW, GPR137, GPR146, GPR15, GPR179, GPR180, GPR37, GPRC5C, GPX6, GRAMD1B, GRIN2C, GRK5, GRM1, GRM7, GRSF1, GRTP1, GSC2, GSE1, GSG1, GSTM1, GSTO2, GSTT4, GTF2A1L, GTF2H4, GTF3C5, GTPBP3, GZF1, H1-1, H1-6, H2AB1, H2AC15, H2AC21, H2AC4, H2AP, H2BC14, H4C9, HACL1, HADH, HAGH, HAP1, HAPLN4, HAS1, HAUS1, HAUS3, HAUS4, HCAR1, HCFC1, HCFC2, HCN3, HDAC2, HDAC4, HDLBP, HEATR4, HEATR5A, HECTD2, HELZ2, HERC4, HES6, HIGD2A, HIP1, HIVEP1, HK1, HMGB4, HMGCR, HMGXB3, HMGXB4, HMOX2, HNRNPDL, HNRNPH3, HNRNPL, HNRNPUL1, HOXD4, HPCA, HRAS, HRH3, HS1BP3, HS6ST1, HSF1, HSF5, HSFY2, HSP90AB1, HSPA12B, HSPA13, HSPE1, HYAL2, HYAL4, HYCC1, HYDIN, HYI, IARS2, ICA1, IDS, IER5L, IFNA4, IFNAR2, IFT122, IFT172, IFT52, IFT54, IFT74, IFT81, IGDCC4, IGFBP2, IGSF9, IHO1, IL11, IL16, IL1RAP, IL31, IL3RA, ILF3, IMMP2L, IMP3, ING3, INHA, INO80, INO80B, INSC, INTS10, INTS8, INTS9, IPO4, IPO7, IQCF3, IQCF5, IQGAP2, IQGAP3, IRAK1BP1, IRF2BP2, IRF6, IRS2, ISYNA1, ITGA1, ITGB1BP1, ITGB3BP, ITGB5, ITIH2, ITPKB, ITSN1, IZUMO1, IZUMO2, IZUMO3, JADE1, JAK3, JARID2, JDP2, JHY, JPH4, JSRP1, JUP, KANSL1L, KARS1, KAT2B, KAT7, KBTBD4, KBTBD6, KCNAB3, KCNC3, KCND3, KCNJ9, KCNK2, KCNQ2, KCNQ4, KCNU1, KCTD1, KCTD20, KDM1B, KDM2B, KDM7A, KDSR, KIF13B, KIF17, KIF1C, KIF2B, KIF3B, KIF5C, KIF9, KIFAP3, KIFC2, KIFC3, KLB, KLF11, KLF17, KLF6, KLHDC2, KLHL10, KLHL17, KLHL25, KLHL41, KLHL7, KLKB1, KLRG1, KRT73, KRT8, L3MBTL2, LAMA2, LAMC1, LAMP5, LANCL2, LAPTM4A, LARP1, LARP1B, LASP1, LCN2, LEF1, LELP1, LEMD1, LETMD1, LGMN, LHFPL2, LHX2, LHX8, LIAS, LIFR, LIMK2, LIMS2, LIN28B, LINS1, LMF2, LMNTD1, LMNTD2, LONP2, LPAR1, LPAR3, LPIN1, LPIN3, LRAT, LRATD1, LRCH3, LRG1, LRP1, LRP12, LRP2BP, LRR1, LRRC14, LRRC18, LRRC28, LRRC34, LRRC37A, LRRC43, LRRC52, LRRC56, LRRC71, LRRC74A, LRRC8B, LRRC8C, LRRC8D, LRRIQ4, LRRN1, LSM14B, LTA4H, LUC7L3, LY6E, LYSET, LYZL1, LYZL4, LYZL6, LZIC, LZTR1, MAB21L3, MACROH2A1, MADD, MAFA, MAK, MALSU1, MAN2B1, MANF, MAP1LC3A, MAP2K6, MAP3K12, MAP3K3, MAP3K5, MAP4, MAP4K2, MAP4K3, MAP6, MAP7D2, MAPK10, MAPK11, MAPK7, MARCKSL1, MARF1, MARVELD2, MAS1, MAST3, MASTL, MAT2B, MATN2, MATR3, MAU2, MAVS, MBD1, MBD3L1, MBIP, MBTPS1, MCCC2, MCM2, MCM3, MCM6, MDC1, MDH2, MDM2, ME1, ME2, MED12L, MED23, MED24, MED7, MEF2C, MEF2D, MEGF6, MEGF8, MEGF9, MEI4, MEIS3, MEN1, METTL13, METTL25, METTL5, METTL9, MFAP3L, MFF, MFN2, MGAM, MGARP, MGAT2, MGAT4A, MGAT4C, MGLL, MIA3, MICAL3, MICALL1, MID1IP1, MIIP, MIMS1, MIMS2, MIS18BP1, MKNK2, MKRN2, MLF1, MLF2, MMACHC, MMEL1, MMP11, MMP28, MNMIP1, MOB4, MON2, MORC3, MORN3, MORN4, MOSPD1, MOV10, MPHOSPH9, MPND, MPP3, MPV17, MPV17L, MPZ, MPZL1, MR1, MRM2, MROH5, MROH7, MROH9, MRPL14, MRPL16, MRPL28, MRPL42, MRPL9, MRPS10, MRPS12, MRPS14, MRPS15, MRPS2, MRPS23, MRPS27, MS4A13, MS4A5, MSANTD1, MSH5, MSS51, MTFR1L, MTHFD2, MTM1, MTMR7, MUL1, MVK, MXD1, MYBBP1A, MYCBP, MYCBP2, MYCBPAP, MYCL, MYH15, MYH9, MYL1, MYL10, MYL11, MYL9, MYLIP, MYO18B, MYO19, MYO1E, MYO5A, MYO7A, MYO9B, MYRF, MYT1, MYT1L, N4BP2L2, NABP1, NACA, NACC1, NADK2, NAE1, NANS, NAPA, NAPEPLD, NAPRT, NARF, NAT10, NAT14, NATD1, NAV3, NBAS, NBN, NCF4, NCK1, NCKAP1L, NCOA5, NCOR2, NDC1, NDFIP2, NDOR1, NDRG1, NDRG3, NDUFA13, NDUFA5, NDUFB9, NDUFC2, NDUFS6, NDUFV1, NECAB3, NECAP2, NECTIN2, NECTIN4, NEDD4, NEFH, NEIL1, NEK10, NEK7, NEK9, NETO2, NFE2L3, NFKBIL1, NFS1, NGDN, NHEJ1, NHS, NID1, NIM1K, NINJ1, NIPSNAP3A, NKAPL, NLE1, NMD3, NMT1, NOC4L, NOL4, NOL6, NOP10, NOSIP, NOTCH1, NOXRED1, NPDC1, NPHP4, NPL, NQO2, NR3C1, NR5A1, NRM, NSMAF, NSRP1, NSUN6, NT5C1B, NT5DC2, NT5M, NTHL1, NTN3, NUCKS1, NUDCD1, NUDT18, NUMA1, NUP133, NUTM1, NXF1, NXF2, NXN, NXPE3, OAZ3, ODAD4, ODF1, ODF2L, OPLAH, OPRL1, ORAI2, ORC6, OS9, OSBP2, OSBPL10, OSCAR, OSGEP, OSGEPL1, OSR2, OTUB2, OTUD4, OXNAD1, OXR1, P2RX4, PABIR3, PABPC1, PACSIN2, PADI2, PAIP2, PAK1IP1, PAN3, PAPOLB, PAPSS1, PAQR9, PARP1, PARVA, PATL1, PAX3, PAX5, PAX9, PAXIP1, PBDC1, PBRM1, PCCA, PCGF1, PCK1, PCK2, PCNX3, PCSK1N, PCSK4, PCTP, PDCD4, PDCD6, PDE1A, PDE2A, PDGFA, PDILT, PDLIM3, PDZD9, PDZK1, PDZK1IP1, PEBP4, PEG10, PET100, PEX12, PEX13, PEX19, PEX3, PFAS, PFN3, PGAM2, PGBD5, PGK2, PGP, PGRMC1, PGRMC2, PHB2, PHC1, PHC3, PHF1, PHF12, PHF13, PHF2, PHF3, PHIP, PHLPP1, PHOSPHO2, PHRF1, PHYHIPL, PI15, PICALM, PIEZO2, PIGF, PIGL, PIGQ, PIGS, PIGX, PIK3C2A, PIK3C2B, PIK3R1, PIM1, PITPNB, PITPNM2, PITX2, PIWIL1, PKD1, PKD2L2, PKIB, PKIG, PKN1, PLA2G10, PLA2G2C, PLAC8L1, PLAT, PLB1, PLBD1, PLBD2, PLCB2, PLCD1, PLCD3, PLCZ1, PLD4, PLEC, PLEKHD1, PLEKHO1, PLIN4, PLOD3, PLPP1, PLPP7, PLPPR5, PLXNA1, PMFBP1, PMIS2, PMM2, PMS1, PNKD, PNMA1, PNPLA3, POC1B, POC5, POLA2, POLD2, POLDIP3, POLE, POLR1D, POLR1F, POM121, POMK, PORCN, POU6F2, PP2D1, PPARD, PPDPF, PPFIA2, PPIF, PPIG, PPIL4, PPIL6, PPM1J, PPP1CB, PPP1R11, PPP1R16A, PPP1R18, PPP1R21, PPP1R26, PPP1R37, PPP1R3E, PPP1R42, PPP1R8, PPP2R1B, PPP2R5B, PPP3CB, PPP4R4, PPWD1, PRAME, PRAMEF12, PRDM15, PRDX5, PRDX6, PRELP, PRKAB2, PRKAR2A, PRKCQ, PRM2, PRMT7, PROCA1, PROSER3, PROX2, PRPF3, PRPF6, PRR22, PRR27, PRR30, PRR32, PRRC2A, PRSS35, PRSS37, PRSS48, PRSS54, PRSS55, PRSS58, PSAT1, PSD, PSIP1, PSMA6, PSMB4, PSMD14, PSMD5, PSMD6, PSMG2, PSTPIP1, PTBP1, PTCD2, PTCD3, PTCH1, PTDSS1, PTDSS2, PTEN, PTOV1, PTPA, PTPN11, PTPN20, PTPRE, PTRH1, PTTG1IP, PURA, PUS10, PWWP3B, PXDC1, PXK, PXN, PYGB, PYGL, PYM1, PZP, RAB1A, RAB1B, RAB21, RAB26, RAB2B, RAB36, RAB3IL1, RAB8B, RABEP2, RABL6, RAD23A, RAD50, RAD51, RAD51AP1, RAD9A, RADIL, RAI14, RALGAPB, RALGPS2, RAPGEF2, RARRES2, RASA2, RASGEF1B, RASL10A, RASL10B, RASSF1, RBBP5, RBL2, RBM17, RBM19, RBM26, RBM45, RBM7, RBMS2, RBMXL1, RBP4, RCAN1, RCAN3, RCN2, REEP2, RERGL, RETSAT, REXO1, RFESD, RFFL, RFX4, RGS12, RGS3, RGS6, RGSL1, RHBDD1, RHEB, RHNO1, RHOD, RHOG, RIMS2, RLF, RMDN2, RMI1, RMND5B, RNASEH2B, RND3, RNF115, RNF133, RNF135, RNF139, RNF141, RNF146, RNF148, RNF151, RNF166, RNF180, RNF187, RNF25, RNF44, RNF5, RNFT1, RNPEPL1, ROCK2, ROPN1, RP2, RPAP1, RPF2, RPL10L, RPL39L, RPL7L1, RPN2, RPP38, RPRD2, RPS2, RPS21, RPS6KA1, RRBP1, RRP9, RSPH14, RSPH6A, RSPH9, RSPO1, RSRC2, RSRP1, RSU1, RTKN, RTKN2, RTN3, RUFY3, RWDD2A, RYK, S1PR2, SACM1L, SAMD12, SAMD15, SAMD5, SAP30, SART1, SART3, SATL1, SAXO1, SBF2, SBNO1, SC5D, SCAF4, SCAMP3, SCAMP5, SCARB1, SCMH1, SCNN1A, SCP2D1, SDC4, SDF2L1, SDK2, SDR39U1, SEC14L4, SEC23B, SEC24A, SEC24B, SEC24C, SEL1L2, SEMA3G, SENP7, SEPHS2, SERPINE2, SESN2, SEZ6L2, SF3A3, SF3B5, SFRP1, SFT2D3, SGF29, SGMS1, SGMS2, SGSM1, SH2D7, SH3BGRL3, SH3BP5L, SH3GLB1, SH3TC2, SHANK2, SHANK3, SHB, SHCBP1, SHMT1, SIDT2, SIK2, SIK3, SIL1, SIM1, SIN3A, SIPA1L2, SIPA1L3, SIRPA, SIRT2, SIRT5, SIX4, SKI, SKIL, SLC12A5, SLC13A4, SLC14A2, SLC16A2, SLC16A6, SLC16A7, SLC17A6, SLC17A9, SLC22A14, SLC22A5, SLC25A10, SLC25A11, SLC25A18, SLC25A3, SLC25A30, SLC25A31, SLC25A33, SLC25A37, SLC25A38, SLC25A41, SLC25A45, SLC25A48, SLC26A8, SLC27A6, SLC2A1, SLC2A10, SLC2A6, SLC33A1, SLC35B2, SLC35F2, SLC35G3, SLC36A1, SLC38A4, SLC39A11, SLC39A14, SLC39A3, SLC44A5, SLC47A1, SLC51A, SLC5A5, SLC5A6, SLC66A2, SLC6A6, SLC75A1, SLC7A11, SLC7A5, SLC7A8, SLC8A2, SLC9A1, SLC9A5, SLIRP, SLIT3, SLTM, SMAD6, SMARCAD1, SMARCD2, SMCP, SMG7, SMIM10L2A, SMIM20, SMIM23, SMO, SMOC2, SMPD2, SMPX, SMYD5, SNAPC5, SNCA, SNCAIP, SNRK, SNRNP25, SNRNP40, SNRPC, SNTA1, SNTB2, SNTG1, SNX1, SNX10, SNX12, SNX27, SNX4, SNX6, SNX7, SOD3, SORBS2, SOX1, SOX17, SOX18, SOX5, SOX8, SOX9, SP3, SPACA1, SPACA3, SPACA4, SPACA7, SPAG4, SPAG6, SPAM1, SPANXN4, SPATA1, SPATA18, SPATA2, SPATA21, SPATA24, SPATA25, SPATA3, SPATA31F3, SPATA4, SPATA45, SPATA9, SPATC1L, SPCS2, SPDYA, SPG7, SPHK2, SPHKAP, SPINT1, SPINT2, SPMAP2, SPMIP10, SPMIP8, SPO11, SPOCK2, SPPL2C, SPSB1, SPTAN1, SPZ1, SQSTM1, SRD5A3, SREBF1, SSBP1, SSBP3, SSH3, SSX2IP, ST8SIA3, STAM2, STAMBPL1, STAT5A, STEAP3, STIM2, STK16, STK24, STK36, STPG1, STPG3, STRA6, STRC, STRN3, SUB1, SUCO, SUGP2, SUMF1, SUN1, SUN5, SUSD4, SV2A, SWI5, SWT1, SYCE1L, SYCE2, SYCP3, SYNE2, SYNE3, SYNGR1, SYNGR2, SYNM, SYP, SYT10, SYVN1, SZRD1, TAFA3, TANGO6, TARDBP, TAS1R3, TBATA, TBC1D10A, TBC1D10C, TBC1D20, TBC1D21, TBC1D22B, TBC1D31, TBL1XR1, TBX2, TCERG1, TCF12, TCF3, TCP11X2, TDRD5, TECR, TEKT1, TEKT2, TENM4, TERF1, TERT, TET2, TET3, TEX13A, TEX2, TEX26, TEX29, TEX35, TEX36, TEX38, TFDP1, TFIP11, TFR2, TGFA, TGFB1I1, TGFBI, TGFBR3, TGS1, THAP1, THAP3, THAP6, THAP7, THOC7, THUMPD2, THYN1, TIAM2, TIMM13, TIMP3, TIPRL, TJAP1, TLCD3B, TLL2, TLN1, TLN2, TM9SF2, TM9SF4, TMA16, TMC5, TMC6, TMC7, TMCO2, TMEM106B, TMEM176A, TMEM179, TMEM184A, TMEM185B, TMEM202, TMEM209, TMEM210, TMEM216, TMEM218, TMEM225, TMEM232, TMEM236, TMEM247, TMEM256, TMEM258, TMEM40, TMEM43, TMEM51, TMEM52, TMEM53, TMEM63C, TMEM67, TMEM74B, TMEM94, TMEM95, TMIGD3, TMOD1, TMOD2, TMPO, TMPRSS7, TMSB15A, TMSB4X, TNFRSF1A, TNFRSF9, TNIP1, TNIP2, TNNI1, TNP1, TOMM20L, TOP3A, TOPAZ1, TOPBP1, TOPORS, TOR1B, TPGS1, TPI1, TPO, TPPP2, TPRN, TPTE, TRAK1, TRAM1, TRAPPC11, TRIM13, TRIM16, TRIM17, TRIM24, TRIM35, TRIM36, TRIM41, TRIM42, TRIM54, TRIM69, TRIM9, TRIML1, TRIOBP, TRIP12, TRIT1, TRMU, TROAP, TRPT1, TRRAP, TSC22D4, TSGA10, TSGA13, TSHZ3, TSKS, TSPAN17, TSPAN33, TSPAN5, TSPYL2, TSSC4, TSSK3, TSSK4, TST, TTC1, TTC22, TTC23L, TTC38, TTC39A, TTF1, TTI2, TTLL10, TTLL12, TTLL7, TTLL8, TTPAL, TTYH1, TTYH2, TTYH3, TUBA8, TUBB3, TUBB4B, TUBB6, TULP2, TVP23B, TWSG1, TXK, TXNDC2, TXNDC8, TYW1, UBALD1, UBAP1L, UBE2F, UBE2G1, UBE2G2, UBE2J1, UBE2M, UBE2T, UBE4B, UBL4B, UBQLN3, UBQLN4, UBXN10, UCHL1, UCHL3, UGP2, UNC50, UNC5B, UNC80, UNKL, UPF1, UPF2, UPF3B, UQCC1, UQCR11, URM1, UROD, USP1, USP15, USP19, USP20, USP25, USP30, USP34, USP39, USP7, USP8, UTF1, UTS2B, UVRAG, VAMP1, VAMP2, VARS1, VASH2, VAV3, VEGFA, VIL1, VIM, VIPAS39, VPS18, VPS29, VPS33A, VPS4B, VPS50, VPS52, VWA3A, VWA5B1, WDR1, WDR13, WDR18, WDR20, WDR33, WDR35, WDR45B, WDR7, WDR70, WDR75, WDR90, WDR93, WEE1, WFDC1, WFIKKN2, WFS1, WIPI1, WRAP73, WSB2, XKR4, XPO1, XPR1, YAF2, YBX3, YEATS4, YIPF6, YRDC, YWHAG, ZAN, ZBBX, ZBED4, ZBTB14, ZBTB33, ZBTB6, ZBTB7B, ZC3H7A, ZC3H8, ZC3HAV1L, ZCCHC13, ZCCHC17, ZCCHC18, ZCCHC24, ZDHHC11, ZDHHC12, ZDHHC17, ZDHHC19, ZDHHC21, ZDHHC7, ZDHHC8, ZFAND2A, ZFAND5, ZFAND6, ZFHX3, ZFHX4, ZFP3, ZFP37, ZFP57, ZFR2, ZFTRAF1, ZFYVE21, ZFYVE27, ZKSCAN3, ZMIZ1, ZMYND12, ZMYND19, ZNRF4, ZSCAN10, ZSCAN18, ZSCAN2, ZSWIM3, ZSWIM4, ZWILCH, ZXDC, ZYX
Column: 41598_2022_25826_MOESM11_ESM.xlsx-diff_p0_05_3weeks-Ensembl_GeneID
Caption: of differentially expressed genes (DEGs) in the 3-weeks age group is 3131 compared to **2**  Supplementary Table 2

Paper: PMC9744869 (part 3 of 4)
